Paper: PMC10140274
Gene lists read by software from the paper's tables and supplementary files (Rummagene). Names were converted to human gene symbols, whatever the organism studied; row order is not kept.

Column: 41467_2023_37568_MOESM22_ESM.xlsx-Supplementary_Data_18-Unnamed_1; 41467_2023_37568_MOESM22_ESM.xlsx-Supplementary_Data_18-Unnamed_4
Caption: multiple negatively regulated immune target genes (Fig. 6a). KDM5B regulon activity was highest in **18**  Supplementary Data 18
Genes (59): CD180, SLC1A4, AIF1, CD74, WDR59, TM6SF1, TLR4, LYZ, CST7, CD2, ELMO1, ATP8B4, USP12, CD3G, SEMA4B, CR1, FAM110C, CD37, CTSZ, SH2B3, TMEM176A, ADPRH, EVI2B, HCST, BTK, PIK3R5, GFOD2, CCR5, P2RY10, TGFBR2, HLA-DMA, SLC2A1, BIRC3, IFIT2, HLA-DMB, TLR1, LAMA5, EVI2A, CYBB, HLA-DRA, HLA-DRB1, FCER1G, C1orf162, HLA-DQA1, RUNX3, CXCR6, TNFSF8, JUP, HAS3, CD52, TP63, JAK2, TNFRSF1B, NOTCH3, MPEG1, LPIN2, SH2D1A, GZMK, PTPRCAP

Column: 41467_2023_37568_MOESM24_ESM.xlsx-Supplementary_Data_20-Unnamed_3
Caption: Supplementary Data **20**  Supplementary Data 20:
Genes (42): CEACAM8, GAPDH, CD274, CD8A, BCL2L11, CD44, PTEN, VSIR, GZMB, STING1, BCL6, GZMA, ESR1, BAD, PLCG1, IL7R, NCAM1, MET, IDO1, CD27, INPP4B, CD163, ICOS, HAVCR2, PTPRC, NF1, CD68, CD40, CD34, ARG1, FOXP3, CTLA4, CD4, TNFRSF18, CD80, BCL2, CD276, SMN1, CD14, LAG3, PDCD1LG2, S100B
